Paper: PMC8261273
Gene lists read by software from the paper's tables and supplementary files (Rummagene). Names were converted to human gene symbols, whatever the organism studied; row order is not kept.

Column: gi-21020suppl17.docx-0-Putative_target_gene
Caption: RNA hybrid analysis of miRNAs (present in at least three breast cancer cell lines) target genes (17 luminal-A and 15 triple-negative breast cancer) previously reported to have role in breast cancer
Genes (31): STC2 TNFRSF10D CSF3 CAVIN1 ADAMTSL1 CFB RERG SPATA18 UGT8 TMEM47 IGFBP6 BNC1 ZNF655 HOXC13 PLAU IQGAP2 S100A3 PTER PRRX1 CPA4 BMF RUNX2 ARHGEF5 FXYD5 WIPF1 NUPR1 TNFSF10 PPL HEG1 AXL SNURF

Column: gi-21020suppl18.docx-0-Putative_target_gene
Caption: were also used as probes to identify the gene targets (Table 4, Supplementary Tables 16‒**18**)  RNA hybrid analysis of miRNAs (present in at least three breast cancer cell lines) target genes with a probable role in breast cancer
Genes (10): ZNF71 HRCT1 H2AC25 ZNF655 ELOVL4 ZNF608 A4GALT ZNF512 DEMA1 ZC4H2

Column: gi-21020suppl8.docx-0-Putative_target_gene
Caption: luminal-A cell lines used in this study; however, five TNBC-specific miRNAs viz., miR153-1, miR4767, miR44**8**  RNA hybrid analysis of triple-negative breast cancer exclusive miRNA target genes
Genes (13): MGAT4C NUPR1 SPOCK2 CPA4 STC2 FOXL2 EPHA3 GAL3ST3 COL25A1 ADAMTSL1 ATP13A4 ARMH1 NFE2

Column: gi-21020suppl20.docx-0-Details_of_eight_miRNAs_and_their_3_UTR_targets_based_on_down-regulated_genes_obtained_from_differenetial_expression_analysis_of_normal-like_vs_TNBC_cell-lines_1; gi-21020suppl20.docx-0-Details_of_eight_miRNAs_and_their_3_UTR_targets_based_on_down-regulated_genes_obtained_from_differenetial_expression_analysis_of_normal-like_vs_TNBC_cell-lines_2
Caption: AC108941.2, ADAMTSL1, ARHGEF5, BNC1, CPA4, PPL, and TNFRSF10D [52-66] (Fig. 5, Supplementary Tables 6, **20**)  Details of eight miRNAs and their 3'-untranslated region targets based on downregulated genes obtained from differential expression analysis of normal-like vs. triple-negative breast cancer cell lines
Genes (17): PPL ADAMTSL1 TNFSF10 STC2 ARHGEF5 CPA4 HOXC13 FAT4 IQGAP2 TNFRSF10D PRRX1 TMEM47 BNC1 NUPR1 ZNF608 ELOVL4 H2AC25

Column: gi-21020.nxml--Unnamed_1
Caption: and miR6791; gene HCG2042738 targeted by miR6791; gene HRCT1 targeted by miR4512 and miR5787 (**Table 5**)  Predicted gene targets of differentially regulated miRNAs in breast cancer cell lines (TNBC and luminal-A) proposed using ChIP-Seq‒RNA-Seq integrated analysisA4GALTC10orf55C2ORF74HCG2042738HRCT1ZC4H2ZNF512ZNF655ZNF71HIST3H2AZNF608ELOVL4
Genes (9): HRCT1 A4GALT ELOVL4 ZNF655 ZNF608 H2AC25 ZNF71 ZC4H2 ZNF512
